Paper: PMC12644288
Gene lists read by software from the paper's tables and supplementary files (Rummagene). Names were converted to human gene symbols, whatever the organism studied; row order is not kept.

Column: 12672_2025_3914_MOESM1_ESM.docx-0-qPCR_primers
Genes (12): ASL, ASS1, CPS1, FAP, OTC, SLC3A2, SLC7A1, SLC7A2, SLC7A4, SLC7A6, SLC7A7, VIM
